Paper: PMC7899452 (part 4 of 4)
Gene lists read by software from the paper's tables and supplementary files (Rummagene). Names were converted to human gene symbols, whatever the organism studied; row order is not kept.

Column: media-3.xlsx-Ciliated_Cells_all-Unnamed_6
Caption: both high-level “coarse” cell types, and “detailed” cell subsets (Figure 3A, Supplementary Figure 4A, **Supplementary Tables 2**)
Genes (777): ABHD2, ABLIM1, ACO2, ACTB, ACTG1, ACTN4, ADAR, ADH7, ADIPOR1, AGPAT3, AGR2, AGR3, AHSA1, AKR1A1, AKR1C2, AKR1C3, ALCAM, ALDH1A1, ALDH3A1, ALDH3B1, ALKBH5, ALOX15, ANKRD54, ANXA1, ANXA11, ANXA2, ANXA7, AP2B1, APLP2, APOL1, APOL6, APP, AQP3, ARF1, ARL3, ARL6IP4, ARLN, ARPC2, ARPC3, ASRGL1, ATF3, ATF4, ATP12A, ATP1A1, ATP1B1, ATP2A2, ATP5F1A, ATP5F1B, ATP5F1E, ATP5IF1, ATP5MC2, ATP5ME, ATP5MG, ATP5MJ, ATP5MK, ATP5PD, ATP6AP1, ATP6V0B, ATP6V0E1, ATP6V1G1, B2M, B3GNT5, B3GNT7, B4GALT1, BAG6, BAIAP2, BASP1, BBOF1, BBX, BCAP31, BCL2L1, BPIFA1, BRD2, BRI3, BST2, BTF3, BUD23, BUD31, C11orf97, C12orf75, C3, C6orf132, CABCOCO1, CALM1, CALM2, CALR, CANX, CAPN1, CAPNS1, CAPS, CAPSL, CAST, CBR1, CC2D2A, CCDC170, CCDC69, CCDC80, CCN2, CCNI, CCPG1, CCT2, CCT3, CCT6A, CD164, CD24, CD38, CD59, CD63, CD74, CD81, CD82, CD9, CD99, CDC42, CDCP1, CDH1, CDKN1A, CDS1, CERS6, CES1, CES2, CETN2, CFAP126, CFAP144, CFAP263, CFAP276, CFAP298, CFAP300, CFAP36, CFAP45, CFAP90, CFAP95, CFL1, CFLAR, CHCHD10, CHCHD2, CHD4, CHMP2A, CHMP4B, CHMP5, CHST6, CHST9, CIAO2B, CIB1, CIBAR2, CIMAP1B, CIMAP3, CIMIP1, CIRBP, CIRSR, CKB, CLCN3, CLDN3, CLDN7, CLIC1, CLINT1, CLSTN1, CLTA, CLTC, CMPK1, CMPK2, CMTM6, CNDP2, COPB2, COQ4, COX4I1, COX5A, COX5B, COX6A1, COX6B1, COX6C, COX7A2, COX7B, COX7C, COX8A, COXFA4, CPEB4, CSDE1, CSNK1A1, CST3, CSTB, CTNNA1, CTNNAL1, CTSB, CTSD, CTSH, CTSS, CUTA, CXCL17, CYB561, CYB561A3, CYP2S1, CYP4B1, CYSTM1, DAD1, DAZAP2, DBI, DDB1, DDR1, DDX24, DDX3Y, DDX60, DEGS2, DHCR24, DHRS9, DHX32, DIAPH2, DLG3, DNAJA1, DNAJB1, DNAJB2, DNALI1, DNPH1, DNTTIP2, DPCD, DPY30, DRC2, DRC9, DSTN, DTX3L, DUOX2, DYNC2I2, DYNLL1, DYNLL2, DYNLRB1, DYNLT1, EBNA1BP2, ECRG4, EDF1, EEF1D, EEF2, EGR1, EHF, EIF1, EIF2AK2, EIF3A, EIF3D, EIF4G1, EIF4G2, EIF5, EIF5A, ELF3, ELOB, ENAH, ENKUR, ENO1, ENSA, EPCAM, EPHX1, EPSTI1, ERGIC3, ERH, ERICH3, ERLEC1, ERP29, ESRRA, EXPH5, EZR, F11R, FAM107B, FAM120A, FAM229B, FAM81B, FAU, FDFT1, FIS1, FLNB, FMO3, FOS, FOXJ1, FRMPD2, FTH1, FTL, FUS, FXYD3, GABARAPL2, GADD45B, GADD45GIP1, GAPDH, GAPVD1, GBP1, GBP3, GDI2, GET1, GHITM, GLB1L, GLUL, GNAS, GNB1, GNB2, GNG5, GNS, GOLM1, GOLM2, GOLPH3L, GPX4, GSN, GSR, GSTA1, GSTA2, GSTK1, GSTP1, GTF2F1, GUK1, H1-2, H3-3B, HACD3, HDGF, HDLBP, HERC6, HINT1, HIPK1, HLA-A, HLA-B, HLA-C, HLA-DPA1, HLA-DRA, HLA-DRB1, HLA-DRB5, HLA-E, HLA-F, HMGN3, HNRNPA2B1, HNRNPD, HNRNPK, HNRNPM, HNRNPUL1, HOATZ, HSBP1, HSP90AA1, HSP90AB1, HSP90B1, HSPA1A, HSPA1B, HSPA5, HSPA8, HSPA9, HSPBP1, HSPD1, HSPH1, ICMT, IDH2, IDS, IFI16, IFI27, IFI44, IFI44L, IFI6, IFIH1, IFIT1, IFIT2, IFIT3, IFITM1, IFITM2, IFITM3, IFT22, IFT46, IFT57, IGFBP2, IK, ILF3, IQGAP1, IRF1, IRX3, ISCU, ISG15, ISG20, ITGA2, ITM2B, JPT2, JTB, JUN, KHDRBS1, KIAA0319L, KIF21A, KIF2A, KIF3B, KIF5B, KIF9, KLF5, KLF6, KPNB1, KRT18, KRT19, KRT8, KTN1, LAMP3, LAP3, LAPTM4A, LARP1, LCN2, LDHB, LDLR, LDLRAD1, LGALS3, LGALS3BP, LMAN2, LMO7, LRP10, LRP11, LRRC10B, LRRC23, LRRFIP1, LRTOMT, LTAP1, LY6E, LYN, MAL2, MAP1A, MAP3K19, MAP6, MATR3, MCL1, MDH2, MDK, MDM2, MEA1, MFSD6, MGLL, MGST3, MID1IP1, MLEC, MLF1, MORF4L2, MORN2, MORN5, MPC2, MPV17L, MRFAP1, MSI2, MT2A, MTDH, MTF1, MUC1, MUC15, MUC20, MVP, MX1, MX2, MYH14, MYL12A, MYL12B, MYL6, NAA38, NACA, NARS1, NAT14, NDRG2, NDUFA1, NDUFA2, NDUFAB1, NDUFB1, NDUFB10, NDUFB2, NDUFB4, NDUFB9, NDUFS3, NDUFS5, NEDD8, NFE2L1, NFE2L2, NFKBIA, NHERF1, NHSL3, NME5, NQO1, NUB1, NUCB2, NUCKS1, NUCLEOLIN, NUDC, NUPR1, NWD1, OAS1, OAS2, OAS3, OAZ1, OCIAD1, ODAD4, OMG, OPTN, OS9, OSCP1, OXTR, P4HB, P4HTM, PABPC1, PALLD, PAPOLA, PARK7, PARP14, PARP9, PCBP1, PCBP2, PCM1, PDIA3, PDIA4, PDIA6, PDLIM1, PEBP1, PERP, PFDN5, PFKP, PFN2, PGD, PIERCE1, PIGR, PIGT, PKIG, PKM, PLAAT2, PLAAT4, PLAC8, PLEKHS1, PLPP2, PLSCR1, PLTP, PLXNB2, POLR2I, POR, PPDPF, PPIB, PPIL6, PPL, PPM1G, PPP1CB, PPP1R15A, PPP1R7, PPP4R3B, PRDX1, PRDX5, PRDX6, PRKAR1A, PROM1, PRSS23, PSAP, PSCA, PSENEN, PSMA4, PSMB3, PSMB4, PSMB5, PSMB8, PSMB9, PSMD2, PSME1, PSME2, PTBP3, PTGES3, PTMA, PTP4A2, PTPRF, PTTG1IP, QSOX1, RAB11A, RAB11FIP1, RAB36, RAB7A, RABGAP1L, RAC1, RACK1, RAD23A, RBM3, RBM47, REEP5, RER1, RHBDD2, RHOA, RHOB, RIBC2, RIGI, RILPL2, RND3, RNF213, ROMO1, ROPN1L, RPN1, RPN2, RRAD, RSAD2, RSPH1, RSPH4A, RSPH9, RTN3, RTN4, RUVBL1, RUVBL2, S100A10, S100A11, S100A6, S100P, SAA1, SAA2, SAMD9, SAMD9L, SAMHD1, SAP18, SARAF, SAT1, SCAF11, SCGB2A1, SCO2, SDC4, SEC14L1, SELENBP1, SELENOH, SELENOW, SERF2, SERPINB1, SERPING1, SET, SF3B2, SHISA5, SIX1, SKP1, SLAIN2, SLC20A2, SLC25A3, SLC25A5, SLC25A6, SLC27A2, SLC2A1, SLC31A1, SLC35A2, SLC44A4, SLC6A6, SLC7A2, SLFN5, SLPI, SMAP2, SMDT1, SMIM14, SMIM22, SNRNP25, SNTN, SNU13, SOD1, SP100, SP110, SPA17, SPAG6, SPATA18, SPATS2L, SPCS1, SPINT2, SPMIP6, SPTBN1, SPTLC2, SQLE, SQSTM1, SRI, SRP14, SRSF3, SSB, SSBP1, SSR4, SSRP1, SSU72, ST14, STAT1, STAT2, STAT3, STAU1, STING1, STOM, STOML3, STUB1, SYAP1, TACSTD2, TAGLN2, TALDO1, TAP1, TAPBP, TAX1BP1, TBC1D8, TEKT1, TFF3, TGOLN2, THRAP3, TIPE1, TJP3, TLE5, TM9SF2, TM9SF3, TMBIM4, TMBIM6, TMC4, TMED10, TMED2, TMED4, TMED9, TMEM123, TMEM14B, TMEM14C, TMEM190, TMEM219, TMEM231, TMEM258, TMEM50A, TMEM59, TMF1, TMSB10, TMT1A, TMX4, TNFRSF21, TNFSF10, TOMM7, TPI1, TPM3, TPPP3, TPT1, TRAF4, TRIM2, TRIM22, TRIM29, TRIM69, TRIM8, TSC22D1, TSPAN1, TSPAN13, TSPAN3, TSPAN6, TSTD1, TUBA1A, TUBA1B, TUBA4B, TUBB4B, TUFM, TUSC3, TXN, TXNIP, TXNRD1, TYMP, UBA52, UBB, UBC, UBE2D3, UBE2H, UBE2L6, UBL5, UBXN10, UBXN4, UCP2, UFC1, UNC93B1, UPF1, UQCR10, UQCR11, UQCRC1, UQCRQ, VAMP8, VAPA, VCP, VDAC3, VMO1, VPS35, WARS1, WDR1, WDR45B, WDR54, WDR90, WFDC2, XAF1, XBP1, XRCC5, XRCC6, YBX3, YPEL5, YWHAB, YWHAE, YWHAZ, ZFAND5, ZMAT2, ZMYND10, ZNF106, ZNF664, ZNFX1

Column: media-3.xlsx-Developing_Ciliated_Cells-Unnamed_6
Caption: both high-level “coarse” cell types, and “detailed” cell subsets (Figure 3A, Supplementary Figure 4A, **Supplementary Tables 2**)
Genes (299): ABCA13, ABHD2, ABLIM1, ACTB, ACTG1, ADGRF1, ADH7, AGR2, AGR3, AHNAK, AK7, AKAP9, AKR1A1, ALCAM, ALDH1A1, ANXA1, ANXA2, APLP2, ARHGAP18, ARL3, ARLN, ARMC3, ATP1A1, ATP1B1, ATP2A2, ATP5F1E, ATP5IF1, ATP5MG, AZIN1, B2M, BASP1, BBOF1, BEST1, CALM1, CALR, CANX, CAPSL, CAST, CBR1, CC2D2A, CCDC146, CCDC170, CCDC80, CCT3, CD24, CD59, CD74, CD9, CDC42, CDH1, CDHR3, CDS1, CEP126, CETN2, CFAP144, CFAP251, CFAP263, CFAP276, CFAP298, CFAP300, CFAP36, CFAP43, CFAP44, CFAP45, CFAP53, CHL1, CIB1, CIMAP3, CIMIP1, CIMIP2A, CLINT1, CLIP1, CLTC, CLXN, COX6A1, COX7A2, COX7C, COXFA4, CTNNA1, CYP4B1, DBI, DDX17, DHRS9, DNAH12, DNAI4, DNAJA1, DNAJA4, DNALI1, DPY30, DRC2, DRC9, DSTN, DYNLL1, DYNLRB2, DYNLT1, DZIP3, EEF1A1, EIF3A, EIF4A2, EIF4G2, ENAH, ENKUR, EZR, FAM216B, FHAD1, FMO3, FTH1, FTL, GAPDH, GBP1, GCC2, GNAS, GOLGB1, GOLM1, GON7, GRAMD2B, GSTA2, GSTP1, H1-2, H3-3B, HDLBP, HECTD1, HIPK1, HLA-A, HLA-B, HLA-C, HLA-DRA, HLA-DRB1, HLA-E, HMGN3, HNRNPA2B1, HNRNPC, HNRNPF, HNRNPK, HNRNPU, HOATZ, HSBP1, HSP90AA1, HSP90AB1, HSP90B1, HSPA4, HSPA5, HSPA8, HSPA9, HSPD1, HSPE1, HSPH1, IFI27, IFI6, IFITM3, IFT57, IGFBP5, IK, JPT2, KIF21A, KIF3B, KIF5B, KRT19, KRT8, KTN1, LAP3, LCN2, LDHB, LDLRAD1, LMO7, LRP11, LRRFIP1, LRRIQ1, MAP1A, MAP3K19, MATR3, MDM2, MLEC, MMACHC, MNS1, MORF4L1, MORF4L2, MORN2, MSI2, MT2A, MUC16, MX1, MYL12B, MYL6, NFE2L1, NME5, NPHP1, NQO1, NUCB2, NUDC, NWD1, OMG, PABPC1, PARK7, PARP14, PCM1, PDCD6IP, PDIA3, PERP, PIERCE1, PIGR, PKM, PPIL6, PPP1CB, PPP4R3B, PRRC2C, PSAP, PSCA, PSENEN, PTBP3, PTGES3, PTMA, RBM39, RFX3, RIBC2, RSPH1, RSPH3, RSPH4A, S100A10, S100A11, S100A4, SAMD15, SAMHD1, SARAF, SAXO2, SCGB2A1, SECISBP2L, SEM1, SERF2, SERPINB3, SKP1, SLFN5, SLPI, SMIM22, SNTN, SNX3, SOD1, SON, SPA17, SPAG6, SPATA18, SPATS2L, SPEF2, SPMIP6, SPTBN1, SPTLC2, SRP14, SSB, ST13, STAT1, STAU1, STIP1, SYAP1, SYNE2, TAGLN2, TAX1BP1, THRAP3, TIPE1, TM9SF2, TM9SF3, TMA7, TMBIM6, TMED10, TMEM123, TMEM212, TMEM59, TMF1, TMSB4X, TP53BP1, TPPP3, TPR, TPT1, TRIP12, TSPAN1, TSPAN3, TSPAN6, TUBA1A, TUBB4B, TXN, TYMP, UBB, UBE2H, UBL5, UFC1, UGDH, UGT2A1, UPF1, UQCR11, UQCRQ, VAPA, VPS35, VWA3B, WARS1, YBX1, YWHAB, YWHAE, YWHAZ, ZMYND10, ZNF106

Column: media-3.xlsx-Goblet_Cells_all-Unnamed_6
Caption: both high-level “coarse” cell types, and “detailed” cell subsets (Figure 3A, Supplementary Figure 4A, **Supplementary Tables 2**)
Genes (50): ABCA13, ADAR, ANKRD36C, APOL6, AQP5, BST2, CD82, CYP2A13, DDX60, DST, EIF2AK2, EPAS1, EPSTI1, F3, GSN, HERC6, HLA-A, HLA-C, HLA-E, IFI27, IFI44, IFI44L, IFI6, IFIT1, IFIT3, IFITM1, IFITM3, ISG15, LGALS3BP, LY6E, MSMB, MX1, MX2, OAS2, OAS3, PARP14, PARP9, PRSS23, PSCA, SAMHD1, SLC31A1, SP100, STAT1, STATH, TMEM213, TNFSF10, TRIM22, UGT2A1, VMO1, XAF1

Column: media-3.xlsx-Ionocytes-Unnamed_6
Caption: both high-level “coarse” cell types, and “detailed” cell subsets (Figure 3A, Supplementary Figure 4A, **Supplementary Tables 2**)
Genes (14): CD74, CTSS, DBI, ENAM, HLA-C, HLA-E, HLA-F, IFI27, IFI6, PRDX1, S100A6, STAT1, TMSB10, TXNRD1

Column: media-3.xlsx-Macrophages_all-Unnamed_6
Caption: both high-level “coarse” cell types, and “detailed” cell subsets (Figure 3A, Supplementary Figure 4A, **Supplementary Tables 2**)
Genes (11): B2M, CD74, CXCL2, CXCL3, GBP1, HLA-A, HLA-B, HLA-C, HLA-DPA1, HLA-DRA, STAT1

Column: media-3.xlsx-Secretory_Cells_all-Unnamed_6
Caption: both high-level “coarse” cell types, and “detailed” cell subsets (Figure 3A, Supplementary Figure 4A, **Supplementary Tables 2**)
Genes (56): ADAM28, ADAR, APOL1, ATF4, BPIFB1, BST2, CD74, DNAJA1, DUOX2, EIF2AK2, EPSTI1, FAM107B, FBP1, FMO3, FTL, GOLGA4, GOLGB1, HERC6, HLA-A, HLA-B, HLA-C, HLA-DRA, HLA-DRB5, HLA-E, HSP90AA1, ID2, IFI27, IFI44, IFI44L, IFI6, IFIT1, IFIT3, IFITM1, IFITM3, ISG15, KTN1, LAP3, LY6E, MDK, MSMB, MTUS1, MX1, OAS2, PARP14, PARP9, PLAAT4, RNF213, S100A4, SAMHD1, SP100, STAT1, STAT2, TNFSF10, VMO1, WARS1, XAF1

Column: media-3.xlsx-Squamous_Cells_all-Unnamed_6
Caption: both high-level “coarse” cell types, and “detailed” cell subsets (Figure 3A, Supplementary Figure 4A, **Supplementary Tables 2**)
Genes (24): ABCA13, AHNAK, ATP1B3, CD74, CNN3, DNAH5, EEF1A1, FTH1, IFI27, IFI6, IFIT1, IFIT3, ISG15, KLK13, MACF1, RSAD2, S100A7, SERPINB3, SERPINB4, SF3B1, SUN1, SYNE1, WARS1, XAF1

Column: media-3.xlsx-T_Cells_all-Unnamed_6
Caption: both high-level “coarse” cell types, and “detailed” cell subsets (Figure 3A, Supplementary Figure 4A, **Supplementary Tables 2**)
Genes (95): ATF3, ATF4, ATP5F1B, B2M, BCL2L11, BRD2, CALM1, CALM2, CALR, CBX4, CCL5, CCNL1, CDV3, CFL1, CKS2, COTL1, CREM, CSRNP1, DUSP10, DUSP5, DYNLL1, EIF1, EIF4A3, ENO1, FAM53C, FOS, FOSB, GADD45B, GAPDH, GTF2B, GZMA, GZMB, H3-3B, HERPUD1, HIF1A, HLA-A, HLA-B, HLA-C, HNRNPAB, HSP90B1, HSPA5, IER5, IFI44L, IFI6, IRF4, IRS2, ISG15, ISG20, ITGB2, JUN, LAG3, LAP3, LDHA, MIDN, MX1, MYLIP, NASP, NFKBIA, NOP56, NR4A2, OASL, OAZ1, ODC1, PFKFB3, PITHD1, PMAIP1, PNP, POLR2A, RASGEF1B, RGS1, RYBP, SAMSN1, SAP18, SERTAD1, SQSTM1, SRGN, SRSF2, SRSF3, STK17A, STMN1, SYNE1, TENT5C, TERF2IP, TIPARP, TMSB10, TNFAIP3, TSC22D3, TUBA1B, TUBA4A, TUBB4B, UBB, XAF1, YPEL5, ZFAND5, ZFP36

Column: media-3.xlsx-BEST4_high_Cilia_high_Ciliated-Unnamed_6
Caption: both high-level “coarse” cell types, and “detailed” cell subsets (Figure 3A, Supplementary Figure 4A, **Supplementary Tables 2**)
Genes (18): ETV6, IFI27, IFI44, IFI44L, IFI6, IFITM3, ISG15, MUC1, MX1, PARP14, PATL2, PER1, RNF213, SCO2, SP100, STAT2, TRIM22, XAF1

Column: media-3.xlsx-Cilia_high_Ciliated_Cells-Unnamed_6
Caption: both high-level “coarse” cell types, and “detailed” cell subsets (Figure 3A, Supplementary Figure 4A, **Supplementary Tables 2**)
Genes (31): ANKRD18A, C6orf118, CFAP43, CFAP46, CFAP54, CFAP70, DCDC1, DDX17, DLEC1, DNAAF1, DNAH10, DNAH11, DNAH12, DNAH3, DNAH5, DNAH7, DNAH9, DYNC2H1, FRMPD2, HYDIN, IFI27, IFI6, MUC16, MUC4, PARP14, SPAG16, SYNE1, SYNE2, VWA3A, XAF1, ZBBX

Column: media-3.xlsx-Early_Resp_FOXJ1_high_Ciliated-Unnamed_6
Caption: both high-level “coarse” cell types, and “detailed” cell subsets (Figure 3A, Supplementary Figure 4A, **Supplementary Tables 2**)
Genes (300): ABCA13, ACTB, ADGRF1, AGR3, ANXA11, APOD, ARL6IP5, ARPC3, ARPC4, ATF3, ATP2A2, ATP5F1E, ATP5MC2, ATP5ME, ATP5MF, ATP5MG, BAG3, BRD2, BST2, BTF3, BTNL9, C14orf132, C19orf33, C19orf53, CALR, CAPS, CCNL1, CD164, CD74, CD81, CD99, CDC42, CDC42EP4, CDS1, CEP126, CEP41, CEP97, CES1, CFAP126, CFAP144, CFAP20, CFAP210, CFAP276, CFAP300, CFAP36, CFAP74, CHCHD10, CHCHD2, CIBAR2, CIMAP1B, CIMIP1, CLCN3, CLK1, CNDP2, COX17, COX5A, COX5B, COX6A1, COX7A2, COX7B, COX7C, COX8A, COXFA4, CPEB4, CSRNP1, CTSH, CTXN1, CXCL17, DBI, DDX24, DENND6B, DHCR24, DHRS9, DNAJB1, DNAJB4, DUSP18, DYNLL1, EEF2, EGR1, EIF1, EIF5A, EMD, ENDOG, EPHX1, EPPIN, ERGIC3, F11R, FAU, FLNB, FTL, FTO, FUS, FXYD3, GADD45B, GANAB, GCC2, GET1, GNG5, GOLM2, GPBP1, GRAMD2B, GSTA2, H1-2, H2AX, H3-3B, HDGF, HDLBP, HERC6, HINT1, HLA-A, HLA-C, HLA-DPA1, HLA-DRA, HLA-E, HMGCR, HSP90B1, HSPA1B, HSPA5, HSPB1, HSPBP1, HSPD1, HSPE1, HSPH1, ID2, ID3, IER2, IER3, IER5, IFI27, IFI44L, IFI6, IFIT1, IFITM1, IFITM2, IFITM3, IFT25, IFTAP, IGFBP2, IMPDH2, INSIG1, IQANK1, ISCU, ISG15, ITM2B, JTB, JUN, JUNB, JUND, KDM2A, KIF9, KLF10, KLF2, KLF6, KTN1, LAPTM4A, LCN2, LGALS3BP, LPAR3, LRRC10B, LRTOMT, LY6E, MCL1, MID1IP1, MIDN, MIF, MOK, MORN2, MPV17L, MT1E, MT2A, MTUS1, MUC15, MUC16, MX1, NAA38, NACA, NAP1L1, NDUFA11, NDUFB1, NDUFB4, NDUFB9, NDUFS5, NFE2L2, NFKBIA, NFKBIZ, NOP56, NR2F2, NUFIP2, NUPR1, OAS2, ODC1, OMA1, OMG, OSBPL6, OSCP1, OST4, OXTR, PARP14, PDIA3, PLAC8, PLEKHS1, PLSCR1, POLR2I, POLR2L, PPP1CB, PPP1R3C, PSENEN, PSMB3, PTGES3, PTMA, QRICH1, QSOX1, RAB36, RBM43, RETREG1, RHOB, RIBC2, RNF11, ROMO1, RTN3, RUNX1, RYR3, S100A11, S100A6, SARAF, SCGB2A1, SERF2, SERTAD1, SFPQ, SKP1, SLC23A1, SLC43A2, SLC7A2, SLFN5, SLIRP, SLPI, SMIM22, SMPD2, SNCAIP, SNU13, SNW1, SOCS3, SPA17, SRD5A2, SRI, SRSF3, SRSF7, ST6GAL1, STEAP3, STOM, SYAP1, SYNGAP1, TDRD1, TENT5A, TFF3, TLE5, TMED10, TMED2, TMEM127, TMEM14B, TMEM14C, TMEM232, TMEM258, TMEM50A, TMEM94, TMT1A, TNPO2, TOMM7, TRA2B, TRIM22, TRIM29, TSPAN13, TSPAN15, TSPAN3, TSPYL1, TSTD1, TUBA1A, TUBA1B, TUBB4B, TUSC3, TXNL1, UBALD2, UBL3, UBL5, UNC93B1, UQCR10, UQCR11, UQCRB, UQCRH, UQCRQ, USF1, USP4, VAPA, WFDC2, XAF1, YWHAE, YWHAG, ZMYND8, ZNF562, ZNF844

Column: media-3.xlsx-FOXJ1_high_Ciliated_Cells-Unnamed_6
Caption: both high-level “coarse” cell types, and “detailed” cell subsets (Figure 3A, Supplementary Figure 4A, **Supplementary Tables 2**)
Genes (25): ADH1C, AGR3, APOD, CFAP144, CTSH, DDX3Y, EIF5A, FLNB, HLA-A, HLA-C, IFI27, IFI6, IFITM3, IGFBP2, LCN2, LY6E, RYR3, SAA2, SCGB2A1, SLPI, SMIM22, TFF3, TMEM14B, TNFAIP2, XAF1

Column: media-3.xlsx-MUC5AC_high_Goblet_Cells-Unnamed_6
Caption: both high-level “coarse” cell types, and “detailed” cell subsets (Figure 3A, Supplementary Figure 4A, **Supplementary Tables 2**)
Genes (41): ANKRD36C, APOL6, ASH1L, BST2, CYP1B1, DDX60, DDX60L, EIF2AK2, EPSTI1, HERC6, HLA-E, HSH2D, IFI27, IFI44, IFI44L, IFI6, IFIT1, IFIT3, IFITM3, ISG15, MX1, MX2, OAS2, OAS3, PARP14, PARP9, RBM25, RIGI, RNF213, SAMD9L, SAMHD1, SFPQ, SLC28A3, SMCHD1, SP100, STAT1, TCF25, TNFSF10, TRIM22, XAF1, XRN1

Column: media-3.xlsx-Interferon_Responsive_Ciliated-Unnamed_6
Caption: both high-level “coarse” cell types, and “detailed” cell subsets (Figure 3A, Supplementary Figure 4A, **Supplementary Tables 2**)
Genes (36): ATP6AP1, B2M, CBR1, CCN2, DYNLT1, FXYD3, HLA-A, HLA-B, HLA-C, HLA-E, HLA-F, IFI27, IFI44L, IFI6, IFIT1, IFITM1, IFITM3, ISG15, LAP3, LGALS3BP, MX1, NEDD8, OMG, PALLD, PARP14, PLSCR1, PSCA, PSENEN, SCO2, SPATS2L, TMSB10, TMT1A, TSPAN1, TUBA1A, TUBB4B, XAF1

Column: media-3.xlsx-SCGB1A1_high_Goblet_Cells-Unnamed_6
Caption: both high-level “coarse” cell types, and “detailed” cell subsets (Figure 3A, Supplementary Figure 4A, **Supplementary Tables 2**)
Genes (7): HLA-C, IFI27, IFI6, IFITM3, ISG15, MX1, XAF1

Column: media-3.xlsx-VEGFA_high_Squamous_Cells-Unnamed_6
Caption: both high-level “coarse” cell types, and “detailed” cell subsets (Figure 3A, Supplementary Figure 4A, **Supplementary Tables 2**)
Genes (22): APOBEC3A, APOL1, GBP1, IDO1, IFI27, IFI6, IFIT3, IFITM1, IFITM3, ISG15, JUN, LY6E, MX1, OAS2, PLAAT4, RSAD2, SECTM1, TNFSF10, TYMP, VMO1, WARS1, XAF1
